Gene lists read by software from the paper's tables and supplementary files (Rummagene). Names were converted to human gene symbols, whatever the organism studied; row order is not kept.

Genes (356): ABHD11, ABHD8, ACAA2, ACOT13, AHNAK, AIMP1, AKAP19, AKR1C2, ANAPC16, APH1A, APOC1, ARHGDIA, ARHGEF18, ARHGEF2, ASAH1, ASB9, ATF3, ATF5, ATP1A3, ATP5F1D, ATP6AP2, AURKB, BAMBI, BCAP29, BCAS2, BCL2L12, BDH2, BICD1, BORCS6, BRSK1, BTF3, BZW1, BZW2, C11orf24, C14orf93, C2orf42, C7orf25, CAMKV, CAPN1, CAPN6, CAPZB, CARS2, CBR4, CBX1, CCM2, CCNG1, CCNJL, CD19, CD2BP2, CD7, CDC27, CELA3A, CENPH, CISD1, CLDN4, CLDND1, CPTP, CREB3, CRELD1, CRH, CRISPLD1, CSNK1D, CST3, CSTF1, CSTPP1, CTR9, CXCL13, CYB561, CYB5R2, CYCS, CYFIP2, DBI, DBN1, DCP1A, DDC, DDT, DDX19A, DDX24, DDX5, DENR, DGLUCY, DIRAS3, DKK1, DNMT3L, DUSP14, DUSP6, DXO, DYNC1I2, DYRK2, EEF1E1, EIF2AK4, EIF2S2, EIF3G, EIF4E2, ELAVL1, ELP5, ENG, EOLA2, EPB41L3, EPDR1, EPHX2, ERGIC1, ETFA, EXTL3, F3, FAM3A, FANCC, FBXO11, FEM1B, FEZ1, FH, FKBP1A, FNBP1, FST, FTL, FTO, FUCA2, G0S2, GAL3ST4, GAPDH, GBA2, GCC1, GEMIN7, GFUS, GNB3, GNG11, GOLGA2, GSDMD, GSTM3, GTF3C2, GZMA, H2AC6, H4C5, HEBP1, HINFP, HLA-DPB1, HNRNPAB, HOXB13, HPX, HSD3B7, HSP90AB1, IDH3A, IFI6, IFT56, ILF3, INA, INPP5K, IPO9, JHY, KCNS3, KDELR2, KIAA1143, KLHL41, KLK5, KPNA3, KRAS, KRT33B, L2HGDH, LAT, LGALS3BP, LHX4, LILRA2, LPCAT1, LPCAT2, LRRC46, LRRIQ1, LZIC, MAGEA12, MAP3K6, MBD5, MCHR1, MCMBP, MDM2, MFAP2, MGAT1, MIEF1, MLIP, MLLT11, MLPH, MMP15, MRPL13, MRPL22, MRPL27, MRPL57, MSC, MT1X, MTCH1, MTMR1, MYL9, MYRF, NAGA, NCAPH2, NCK1, NCKAP1, NDUFAF7, NDUFV1, NELFCD, NENF, NGRN, NIP7, NKG7, NKIRAS2, NLN, NOCT, NONO, NSDHL, NUF2, NYNRIN, ODF2L, OSM, OTUB1, P2RY6, PAGE1, PCMT1, PEX11A, PGLS, PHLDB1, PHYKPL, PIAS4, PIGC, PLAUR, PLGRKT, PLIN2, PLOD3, POLD4, POLR2I, PPIL1, PPP2R1A, PPP6R1, PRPF8, PSMA3, PSPC1, PTPN2, PYCARD, RAB13, RAB32, RACK1, RB1CC1, RET, REX1BD, RGS2, RGS20, RHOF, RNH1, RPL23, RPL24, RPL35A, RPL39L, RPL41, RPS13, RPS24, RPS3A, RPS6, RRAD, RRAS, RSPRY1, RSU1, RTL8C, RWDD2B, RXRG, SAMM50, SCLY, SDCBP2, SEC61A1, SELENBP1, SERPINE1, SF1, SGK1, SIAH2, SKIC8, SLC11A2, SLC25A3, SLC29A1, SLC2A5, SLC2A8, SLC35A5, SLC39A1, SLC52A3, SLX1B, SMAGP, SMG9, SMIM15, SNAPC1, SND1, SNX15, SNX6, SPG21, SPIN1, STAMBP, STAR, STARD5, STAU2, STK25, STX16, STX3, STX4, SUGT1, SULF2, SUV39H2, SYDE1, TACO1, TBCD, TBPL1, TCN2, TEAD2, TEDC1, TEFM, TERF2IP, TGFB1I1, TGFB3, THEM4, THRA, TMEM126B, TMEM128, TMEM186, TMEM267, TMEM70, TMEM71, TNFRSF10A, TNIP2, TOLLIP, TOP3B, TRIM29, TRIM9, TRIT1, TRMT61B, TSKU, TUBB3, TUBB6, TXNDC15, TYK2, UBE2G2, UBE2Q1, UBTD1, UQCRB, VAMP4, VCAM1, VPS33A, VPS37B, WDR25, WDR83, ZBTB37, ZBTB43, ZBTB5, ZCCHC10, ZCWPW1, ZDHHC8, ZNF256, ZNF296, ZNF3, ZNF493, ZNF503, ZNF607, ZNF839, ZSCAN16, ZSCAN31
Column: 2043-9113-3-9-S6.xlsx-Sheet1-NDUFA6
Caption: Table 1 contains the descriptions of the three datasets, GSE 422**6**  Additional file 6GSE4229_395_Biomarkers.xlsx. An MS Office Excel file which contains a list of gene symbols of 395 biomarkers of GSE4229 samples  Click here for file

Genes (67): APMAP, ARG2, ATF3, BCAP29, BNIP3, BTF3, CCDC47, CD99, CELA3A, CPSF3, CRELD1, CRYBA2, CSTF1, DNPEP, ECE2, EFHD2, EIF2S2, FEM1B, GBA2, GOLGA2, HSP90AB1, IFT81, IGLL5, KIF1B, KIF2C, LCMT1, LOXL4, LRRC1, MAT2B, MED28, MPDU1, NCK1, NDUFA6, NIPSNAP3A, NOCT, P3H3, PEA15, PEX5, PFKM, PIGO, PLEKHA1, PLOD3, POLR2I, PPP2R1A, PRMT6, PSMB4, RAB9A, RHBDL2, RMND5B, RPS25, RXRG, SLC10A3, SLC25A6, SLX1B, SUMF2, TBCK, TMEM174, TMEM230, TSR1, UQCRC1, VCAM1, XRCC6, ZCCHC17, ZCWPW1, ZNF3, ZNG1A, ZNRD2
Column: 2043-9113-3-9-S8.xlsx-Sheet1-This_is_the_table_containes_calculations_of_pair-wise_mutual_information_for_GSE4226_normal_samples; 2043-9113-3-9-S4.xlsx-Sheet1-CCBP2; 2043-9113-3-9-S7.xlsx-Sheet1-This_is_the_table_containes_calculations_of_pair-wise_mutual_information_for_GSE4226_AD_samples
Caption: and normal samples are shown in Additional file 7: GSE4226 AD MI.xlsx, Additional file **8**  Additional file 8GSE4226 Normal MI.xlsx. An MS Office Excel file which contains a matrix of the pairwise MI values of 74 biomarkers of normal samples  Click here for file

Genes (46): ALDH4A1, AP3S1, APH1A, ATF3, ATF5, ATG12, BTF3, C2orf42, CADPS, CAPZB, CC2D1B, CHMP4A, CSTF1, CYB561, CYFIP2, DDX24, DDX5, DHRS7, EIF4E2, ENY2, FEZ1, GCC1, H4C5, HEBP2, KCNIP3, KLK5, MLLT11, NDUFA6, NIPSNAP3A, NRBP1, OSR2, PLGRKT, RBX1, ROM1, RPL9, SLC25A3, SLC2A5, SLC38A10, SLC52A3, SND1, TCF19, TMEM128, TMEM248, TMEM70, VAMP4, ZNF3
Column: 2043-9113-3-9-S5.xlsx-Sheet1-MLPH
Caption: the three datasets, GSE 4226, 4227 and 4229. AMFES selected 74 genes for GSE4226, **5**  Additional file 5GSE4227_52_Biomarkers.xlsx. An MS Office Excel file which contains a list of gene symbols of 52 biomarkers of GSE4227 samples  Click here for file

Genes (357): ABHD11, ABHD8, ACAA2, ACOT13, AHNAK, AIMP1, AKAP19, AKR1C2, ANAPC16, APH1A, APOC1, ARHGDIA, ARHGEF18, ARHGEF2, ASAH1, ASB9, ATF3, ATF5, ATP1A3, ATP5F1D, ATP6AP2, AURKB, BAMBI, BCAP29, BCAS2, BCL2L12, BDH2, BICD1, BORCS6, BRSK1, BTF3, BZW1, BZW2, C11orf24, C14orf93, C2orf42, C7orf25, CAMKV, CAPN1, CAPN6, CAPZB, CARS2, CBR4, CBX1, CCM2, CCNG1, CCNJL, CD19, CD2BP2, CD7, CDC27, CELA3A, CENPH, CISD1, CLDN4, CLDND1, CPTP, CREB3, CRELD1, CRH, CRISPLD1, CSNK1D, CST3, CSTF1, CSTPP1, CTR9, CXCL13, CYB561, CYB5R2, CYCS, CYFIP2, DBI, DBN1, DCP1A, DDC, DDT, DDX19A, DDX24, DDX5, DENR, DGLUCY, DIRAS3, DKK1, DNMT3L, DUSP14, DUSP6, DXO, DYNC1I2, DYRK2, EEF1E1, EIF2AK4, EIF2S2, EIF3G, EIF4E2, ELAVL1, ELP5, ENG, EOLA2, EPB41L3, EPDR1, EPHX2, ERGIC1, ETFA, EXTL3, F3, FAM3A, FANCC, FBXO11, FEM1B, FEZ1, FH, FKBP1A, FNBP1, FST, FTL, FTO, FUCA2, G0S2, GAL3ST4, GAPDH, GBA2, GCC1, GEMIN7, GFUS, GNB3, GNG11, GOLGA2, GSDMD, GSTM3, GTF3C2, GZMA, H2AC6, H4C5, HEBP1, HINFP, HLA-DPB1, HNRNPAB, HOXB13, HPX, HSD3B7, HSP90AB1, IDH3A, IFI6, IFT56, ILF3, INA, INPP5K, IPO9, JHY, KCNS3, KDELR2, KIAA1143, KLHL41, KLK5, KPNA3, KRAS, KRT33B, L2HGDH, LAT, LGALS3BP, LHX4, LILRA2, LPCAT1, LPCAT2, LRRC46, LRRIQ1, LZIC, MAGEA12, MAP3K6, MBD5, MCHR1, MCMBP, MDM2, MFAP2, MGAT1, MIEF1, MLIP, MLLT11, MLPH, MMP15, MRPL13, MRPL22, MRPL27, MRPL57, MSC, MT1X, MTCH1, MTMR1, MYL9, MYRF, NAGA, NCAPH2, NCK1, NCKAP1, NDUFA6, NDUFAF7, NDUFV1, NELFCD, NENF, NGRN, NIP7, NKG7, NKIRAS2, NLN, NOCT, NONO, NSDHL, NUF2, NYNRIN, ODF2L, OSM, OTUB1, P2RY6, PAGE1, PCMT1, PEX11A, PGLS, PHLDB1, PHYKPL, PIAS4, PIGC, PLAUR, PLGRKT, PLIN2, PLOD3, POLD4, POLR2I, PPIL1, PPP2R1A, PPP6R1, PRPF8, PSMA3, PSPC1, PTPN2, PYCARD, RAB13, RAB32, RACK1, RB1CC1, RET, REX1BD, RGS2, RGS20, RHOF, RNH1, RPL23, RPL24, RPL35A, RPL39L, RPL41, RPS13, RPS24, RPS3A, RPS6, RRAD, RRAS, RSPRY1, RSU1, RTL8C, RWDD2B, RXRG, SAMM50, SCLY, SDCBP2, SEC61A1, SELENBP1, SERPINE1, SF1, SGK1, SIAH2, SKIC8, SLC11A2, SLC25A3, SLC29A1, SLC2A5, SLC2A8, SLC35A5, SLC39A1, SLC52A3, SLX1B, SMAGP, SMG9, SMIM15, SNAPC1, SND1, SNX15, SNX6, SPG21, SPIN1, STAMBP, STAR, STARD5, STAU2, STK25, STX16, STX3, STX4, SUGT1, SULF2, SUV39H2, SYDE1, TACO1, TBCD, TBPL1, TCN2, TEAD2, TEDC1, TEFM, TERF2IP, TGFB1I1, TGFB3, THEM4, THRA, TMEM126B, TMEM128, TMEM186, TMEM267, TMEM70, TMEM71, TNFRSF10A, TNIP2, TOLLIP, TOP3B, TRIM29, TRIM9, TRIT1, TRMT61B, TSKU, TUBB3, TUBB6, TXNDC15, TYK2, UBE2G2, UBE2Q1, UBTD1, UQCRB, VAMP4, VCAM1, VPS33A, VPS37B, WDR25, WDR83, ZBTB37, ZBTB43, ZBTB5, ZCCHC10, ZCWPW1, ZDHHC8, ZNF256, ZNF296, ZNF3, ZNF493, ZNF503, ZNF607, ZNF839, ZSCAN16, ZSCAN31
Column: 2043-9113-3-9-S11.xlsx-Sheet1-This_is_the_table_containes_calculations_of_pair-wise_mutual_information_for_GSE4229_AD_samples; 2043-9113-3-9-S12.xlsx-Sheet1-This_is_the_table_containes_calculations_of_pair-wise_mutual_information_for_GSE4229_normal_samples
Caption: GSE4226-Normal MI.xlsx, Additional file 9: GSE4227-AD MI.xlsx, Additional file 10: GSE4227-Normal MI.xlsx, Additional file **11**  Additional file 11GSE4229 AD MI.xlsx. An MS Office Excel file which contains a matrix of the pairwise MI values of 395 biomarkers of AD samples  Click here for file

Genes (47): ALDH4A1, AP3S1, APH1A, ATF3, ATF5, ATG12, BTF3, C2orf42, CADPS, CAPZB, CC2D1B, CHMP4A, CSTF1, CYB561, CYFIP2, DDX24, DDX5, DHRS7, EIF4E2, ENY2, FEZ1, GCC1, H4C5, HEBP2, KCNIP3, KLK5, MLLT11, MLPH, NDUFA6, NIPSNAP3A, NRBP1, OSR2, PLGRKT, RBX1, ROM1, RPL9, SLC25A3, SLC2A5, SLC38A10, SLC52A3, SND1, TCF19, TMEM128, TMEM248, TMEM70, VAMP4, ZNF3
Column: 2043-9113-3-9-S9.xlsx-Sheet1-This_is_the_table_containes_calculations_of_pair-wise_mutual_information_for_GSE4227_AD_samples; 2043-9113-3-9-S10.xlsx-Sheet1-This_is_the_table_containes_calculations_of_pair-wise_mutual_information_for_GSE4227_normal_samples
Caption: samples, and the grey bars are for AD samples. The histograms for GSE4227 and GSE422**9**  Additional file 9GSE4227 AD MI.xlsx. An MS Office Excel file which contains a matrix of the pairwise MI values of 52 biomarkers of AD samples  Click here for file

Genes (6): H4C5, HNRNPUL1, IDH2, PIGO, RNASE1, ZDHHC3
Column: 2043-9113-3-9.nxml--Gene_symbols
Caption: shown in Table 4. The complete lists of selected female and male genes for GSE422**6**  The selected male genes of GSE4226RNASE1FLJ22729FLJ12571IDH2HCSE1B-AP5PIGOZDHHC3H4FJ

Paper: PMC3660190
